Source: Rummagene, which extracts columns of genes from supplementary tables. Genes are given as human symbols even where the study used another organism, and not in the table's order.

Genes (2441): AAAS, AAMP, AARS1, ABAT, ABCB9, ABCC4, ABCC8, ABCE1, ABCF3, ABCG4, ABHD17C, ABHD5, ABHD8, ABRACL, ABTB1, ACAD9, ACAT2, ACBD7, ACD, ACKR3, ACO1, ACOT11, ACOT13, ACOX1, ACP1, ACP2, ACSF3, ACTB, ACTN1, ACTR10, ACTR3, ACTR5, ACTR6, ACYP1, ADAM10, ADAM22, ADAM9, ADAMTS2, ADAMTS5, ADAMTS8, ADARB1, ADARB2, ADAT2, ADCYAP1, ADGRB2, ADGRG1, ADH5, ADK, ADNP2, ADORA2B, ADPRS, ADRA2A, ADSS2, AEN, AFF1, AFTPH, AGA, AGFG1, AGMO, AGPAT2, AGR2, AGTPBP1, AHCY, AHCYL1, AHR, AHSA1, AIF1L, AIFM3, AIG1, AIMP1, AIMP2, AJAP1, AK1, AK4, AKAP13, AKAP7, AKAP8, AKIRIN2, AKR1D1, ALB, ALCAM, ALDH5A1, ALG11, ALG12, ALG14, ALG2, ALOX5AP, ALPL, ALS2CL, AMDHD1, AMIGO2, AMMECR1L, ANAPC10, ANK1, ANKDD1A, ANKRD13C, ANKRD6, ANKRD9, ANLN, ANO4, ANXA6, AOPEP, AP1B1, AP2M1, AP3M2, AP3S1, APAF1, APC, APCDD1, APCDD1L, APEX1, APOO, APPL1, APTX, ARAP1, ARC, ARCN1, ARF1, ARF4, ARFGAP3, ARFGEF2, ARFIP2, ARGLU1, ARHGAP15, ARHGAP22, ARHGEF17, ARHGEF3, ARHGEF6, ARHGEF9, ARL1, ARL13B, ARL14EP, ARL2BP, ARL4C, ARL5A, ARMH4, ARNT2, ARPC2, ARPC3, ARPC4, ARPC5, ARRDC3, ASAP3, ASB1, ASB7, ASH2L, ASRGL1, ASZ1, ATAD5, ATF3, ATF4, ATF6, ATG13, ATG3, ATG4A, ATG9A, ATOSB, ATP11C, ATP13A3, ATP5F1B, ATP5F1C, ATP5F1D, ATP5IF1, ATP5MC3, ATP5ME, ATP5MF, ATP5PD, ATP5PF, ATP6V0C, ATP6V0E1, ATP6V1B2, ATP6V1E1, ATP8A1, ATRX, AVPR2, AXIN2, AZIN1, AZIN2, B2M, B3GALT2, B3GAT2, B3GNT2, B4GALT2, B4GALT5, B4GALT6, BAALC, BACE1, BACH1, BAIAP2, BAMBI, BARD1, BARX2, BCAS1, BCAS2, BCAT1, BCKDHB, BCL2L1, BDNF, BICRA, BID, BLM, BLMH, BLOC1S6, BLTP1, BMERB1, BMP2, BMP7, BMPR2, BNC1, BNIP2, BNIP3L, BPHL, BRAT1, BRD1, BRIX1, BRMS1L, BRPF1, BRS3, BRWD1, BSDC1, BSN, BTBD10, BTBD3, BTBD8, BTBD9, BTF3, BTG1, BUB3, BUD31, C11orf87, C17orf75, C1D, C1QBP, C1QL2, C1QL3, C1QTNF4, C1orf21, C2CD2L, C2CD3, C2CD5, C2orf76, C3orf18, C5orf24, C5orf63, C7, C9orf85, CA2, CA8, CABP1, CACFD1, CACNA1E, CACNA1G, CACNA1I, CACNB4, CACNG4, CACTIN, CALB2, CALR, CAMK1, CAMK1D, CAMK2A, CAMK4, CAMKK1, CAMKK2, CAMKV, CAMLG, CAMTA1, CAPN11, CAPN15, CAPN5, CAPRIN2, CAPZB, CARMIL2, CASC3, CASD1, CASP3, CASP8, CAVIN1, CBFB, CBX3, CBX4, CCDC117, CCDC127, CCDC146, CCDC181, CCDC191, CCDC28A, CCDC28B, CCDC50, CCDC59, CCDC80, CCDC85A, CCDC86, CCDC92, CCK, CCKBR, CCN1, CCND1, CCNG2, CCNI2, CCNJ, CCNK, CCT2, CCT4, CCT5, CCT7, CD276, CD80, CD9, CD99L2, CDADC1, CDC25A, CDC34, CDC42, CDC42SE2, CDH11, CDH13, CDH19, CDH6, CDIN1, CDIP1, CDK14, CDK6, CDKAL1, CDKL2, CDKL5, CDKN1B, CDKN2C, CDO1, CDS1, CDYL2, CEBPB, CEBPZOS, CECR2, CELF1, CEMIP2, CENPH, CENPL, CENPM, CENPU, CENPV, CEP170, CEP170B, CEP20, CEP290, CEP350, CEP43, CEP68, CERS2, CETN3, CFAP20, CFAP251, CFAP36, CFAP410, CFAP74, CFAP97, CGN, CGRRF1, CH25H, CHD2, CHD7, CHGA, CHID1, CHL1, CHMP2A, CHMP5, CHMP7, CHN1, CHP1, CHRM4, CHST1, CHST11, CHST12, CHST15, CHST8, CHTOP, CHURC1, CIAO2A, CIAO2B, CIITA, CISD2, CIZ1, CKAP2, CLCN3, CLCN7, CLDN11, CLDN19, CLGN, CLINT1, CLSTN1, CLSTN2, CLTA, CLYBL, CMC2, CMPK1, CMTM3, CMTM6, CMTR2, CNIH1, CNNM1, CNNM2, CNOT4, CNP, CNR1, CNRIP1, CNTFR, CNTNAP1, COG4, COG6, COL11A1, COL12A1, COL19A1, COL1A2, COL26A1, COL27A1, COL4A1, COL4A5, COL5A1, COL6A3, COL9A1, COLEC11, COMMD3, COMMD5, COMMD8, COMTD1, COPA, COPB2, COPS2, COPS5, COPS8, COPS9, COQ7, CORO1B, CORO1C, CORO2A, CORO2B, CORO6, COX17, COX6C, COX7A2, COX7A2L, COX7B, COX7C, CPA1, CPA6, CPEB3, CPNE2, CPNE3, CPNE9, CPOX, CPT1A, CRABP1, CRB2, CREB3, CREB3L2, CREBL2, CREBRF, CREM, CRH, CRHR1, CRIP2, CRISPLD1, CRTAC1, CRTAP, CRTC1, CRY1, CRY2, CSAD, CSDC2, CSGALNACT2, CSMD1, CSMD2, CSRP2, CSTF1, CSTF3, CTBP1, CTCF, CTH, CTNNAL1, CTNNBIP1, CTNND2, CTSA, CTSB, CTSD, CUL2, CWC15, CXCR4, CYB561A3, CYB5A, CYB5B, CYBA, CYBC1, CYCS, CYP46A1, CYP4V2, CYRIA, CYSTM1, DAAM1, DAAM2, DAB2, DAB2IP, DACH2, DACT2, DAD1, DAG1, DAGLB, DAPK3, DARS1, DAW1, DBI, DBN1, DBNL, DCAF10, DCAF13, DCHS2, DCN, DCTN3, DCTN5, DCTN6, DCUN1D4, DCX, DDO, DDR2, DDX1, DEGS1, DELE1, DENND2A, DENND2D, DENND6B, DENR, DERL3, DGAT2, DGKE, DGKG, DGKH, DGKK, DGKQ, DGKZ, DGLUCY, DHCR24, DHCR7, DHRS12, DHX15, DHX33, DIP2A, DIS3L, DISP1, DISP2, DKC1, DLD, DLG2, DLGAP2, DLGAP3, DLK1, DLL1, DLST, DMXL1, DNAAF10, DNAAF9, DNAJA4, DNAJB13, DNAJB14, DNAJB4, DNAJB5, DNAJC10, DNAJC18, DNAJC28, DNAJC5, DNAL4, DNM1, DOC2B, DOCK8, DOCK9, DOK5, DOK6, DOP1A, DOP1B, DPCD, DPH1, DPH7, DPM1, DPP4, DPY30, DPYSL2, DRAM2, DRD5, DRG1, DSTN, DTD1, DTYMK, DUS2, DUSP1, DUSP10, DUSP15, DUSP16, DUSP22, DUSP4, DUSP5, DUSP6, DYNC2LI1, DYNLRB1, DYNLT1, DYRK1A, DYRK2, E2F3, E2F5, E2F7, EAF2, EBAG9, ECE1, ECE2, ECI1, ECPAS, ECRG4, EDC4, EDEM2, EDEM3, EDF1, EDNRA, EED, EEF1B2, EEF2, EFCAB14, EFR3A, EFTUD2, EGF, EHBP1, EIF2AK1, EIF2B1, EIF2B2, EIF2B3, EIF2D, EIF2S1, EIF3F, EIF3H, EIF3I, EIF3M, EIF4A3, EIF4B, EIF4E, EIF4E3, EIF4G2, EIF6, EIPR1, ELL, ELMO3, ELMOD2, ELOVL5, EMC2, EMC3, EMC7, EMC8, EMCN, EMP1, ENGASE, ENO2, ENOPH1, ENOX2, ENPP6, ENPP7, ENTPD4, ENTREP2, ENY2, EOGT, EPB41L3, EPB41L5, EPDR1, EPHA4, EPHA6, EPHX4, EPSTI1, ERBIN, ERC2, ERCC4, ERH, ERI2, ERICH1, ERMN, ESD, ESR1, ETV1, ETV3, EVC, EVL, EWSR1, EXD2, EXOC3, EXOC8, EXT1, EXTL2, EYA3, EZH2, F13A1, F2RL1, F2RL2, FA2H, FAAH2, FAAP24, FABP5, FABP7, FAIM2, FAM107A, FAM107B, FAM124A, FAM135A, FAM151B, FAM171A1, FAM171B, FAM184B, FAM193B, FAM20C, FAM217B, FAM234B, FAM76A, FAN1, FANCG, FANCM, FAP, FARS2, FASN, FAT4, FAXDC2, FBXL2, FBXL3, FBXO15, FBXO21, FBXO31, FBXO32, FBXO41, FBXO7, FBXO9, FDPS, FERMT2, FERRY3, FGF10, FGF12, FGF5, FGF6, FGFR1, FH, FHDC1, FKBP10, FKBP1B, FKBP5, FKBP8, FLII, FLT4, FLVCR1, FMOD, FN3K, FN3KRP, FNDC4, FOS, FOSL2, FOXN2, FOXO4, FPGS, FRZB, FSTL1, FSTL4, FTH1, FTL, FUNDC1, FUNDC2, FUT8, FZD10, FZD6, FZR1, GAA, GABBR2, GABRA1, GABRA5, GABRB1, GABRB2, GABRD, GADD45G, GADL1, GAK, GALC, GALK2, GALNT10, GALNT13, GALNT15, GALNT9, GANC, GAPDH, GAS2, GATB, GBA2, GCAT, GCFC2, GCHFR, GDPD2, GDPD5, GEMIN2, GGA3, GID8, GINS4, GIPC2, GIT1, GJD2, GK5, GLCCI1, GLDN, GLG1, GLIS3, GLO1, GLRB, GLUL, GLYR1, GMFB, GMNN, GMPS, GNAI1, GNAL, GNB1L, GNG10, GNG4, GNL2, GOLGA4, GOLIM4, GOT2, GPATCH11, GPATCH2, GPC6, GPD1, GPHN, GPM6B, GPN3, GPR137C, GPR160, GPR162, GPR21, GPR27, GPR3, GPR37, GPR37L1, GPR52, GPR63, GPR78, GPRC5B, GPS1, GPT2, GPX1, GPX3, GRAMD2A, GRB10, GRB2, GREM1, GRIN2A, GRK5, GRK7, GRM2, GRM7, GRPR, GRTP1, GSKIP, GSTCD, GTF2A2, GTF2B, GTF2E1, GTF2E2, GTF2F2, GTF2H1, GTF2H3, GTPBP2, GUCD1, GUCY1A1, GUK1, H2AZ1, H2AZ2, H3-3B, HACD2, HADHA, HAPLN4, HAT1, HAUS2, HBP1, HCFC2, HCLS1, HCRT, HDAC11, HDAC2, HDAC5, HDAC7, HDHD3, HDIP1, HDX, HECW1, HECW2, HELZ2, HEMK1, HEMK2, HERC1, HERPUD1, HES6, HEY2, HGS, HHATL, HIGD1A, HINFP, HINT1, HIP1, HIPK3, HM13, HMBS, HMGCR, HMGCS1, HMGN1, HMGN3, HNMT, HNRNPAB, HNRNPK, HPCAL1, HPS1, HPS6, HPSE2, HRH1, HRH3, HSBP1, HSCB, HSD11B1L, HSD17B12, HSP90AA1, HSPA14, HSPA4L, HSPA9, HSPB1, HSPB8, HSPE1, HSPH1, HTATIP2, HTR1A, HVCN1, IAPP, IBTK, ID2, IDE, IDH1, IFI27, IFNAR1, IFNGR2, IFRD1, IFT46, IFTAP, IGFBP1, IGSF21, IKBKB, IL12B, IL21R, ILDR2, ILF3, ING5, INPP5D, INPP5E, INPP5J, INSR, INSYN2A, INSYN2B, INTS9, IP6K1, IPPK, IQGAP2, IQSEC1, IQSEC3, IRAG1, IRAG2, IRF1, IRF2BP2, IRF4, IRF8, IRS2, ISCA1, ISCU, ISLR, ITFG2, ITIH5, ITM2B, ITM2C, ITPR1, IVNS1ABP, JADE1, JADE3, JAG1, JAKMIP2, JAZF1, JPH1, JPT1, JUP, KANK3, KANK4, KANSL1, KAT2A, KAT7, KBTBD4, KCMF1, KCNA1, KCNB1, KCNC1, KCNC4, KCNG2, KCNG4, KCNH1, KCNH5, KCNIP2, KCNJ10, KCNJ4, KCNK13, KCNK2, KCNK5, KCNN2, KCNQ3, KCNS1, KCNT1, KCNT2, KCNV1, KCTD10, KCTD15, KCTD20, KCTD6, KCTD9, KDM2A, KGD4, KHDRBS2, KHDRBS3, KIAA0319L, KIAA0513, KIAA0930, KIAA1549, KIAA2013, KIDINS220, KIF13A, KIF1A, KIF1B, KIF21B, KIF2A, KIF3B, KIF5B, KITLG, KLC4, KLF11, KLF15, KLF2, KLHL14, KLHL17, KLHL18, KLHL20, KLHL28, KLHL8, KLHL9, KMT2A, KPNA4, KPNA6, KRTCAP3, KYAT1, L3HYPDH, LAMA4, LAMB2, LAMC3, LAMTOR2, LANCL3, LARGE1, LARP4, LARP6, LARP7, LBR, LCAT, LCP1, LDB1, LDHA, LDLRAD4, LEMD2, LGI1, LGI2, LGR4, LGR6, LHFPL2, LINGO3, LIPG, LIX1L, LMBR1, LMBRD1, LMNA, LMO1, LMO7, LNX1, LONRF1, LONRF2, LPAR1, LPIN1, LPL, LRIG1, LRIG2, LRP1, LRP1B, LRP2BP, LRPPRC, LRRC18, LRRC3B, LRRC58, LRRC72, LRRC75B, LRRC8B, LRRK1, LRRN4, LSM1, LSM3, LSM4, LSM5, LSM6, LSP1, LSS, LTBP2, LTO1, LUC7L, LURAP1, LY86, LYAR, LYN, LYPLAL1, LYRM7, LYSMD2, M6PR, MAB21L3, MACIR, MACROH2A1, MAFB, MAGI3, MAML3, MAMLD1, MAN2A1, MANBAL, MANEAL, MAP1LC3B, MAP1LC3C, MAP2, MAP3K1, MAP3K4, MAP4K3, MAP4K5, MAP7, MAPK6, MAPK8IP1, MAPK8IP3, MAPK9, MAPKBP1, MAPRE2, MAPRE3, MARF1, MARK3, MARVELD1, MAST4, MAU2, MB21D2, MBLAC2, MBP, MBTD1, MC1R, MCRIP1, MCTS1, MCU, MCUB, MDH1B, MDH2, MDK, MED1, MED10, MED12, MED16, MED18, MED19, MED28, MED30, MED31, MED9, MEF2A, MEF2C, MEF2D, MEGF11, MEIG1, MEMO1, METAP1D, METAP2, METTL21A, METTL25, METTL9, MFF, MFGE8, MFHAS1, MFN1, MFSD6, MGME1, MGST3, MIB2, MICAL3, MICOS10, MIER2, MIF, MIGA1, MIMS1, MINDY4, MINPP1, MIX23, MKNK2, MLC1, MMD, MME, MMP17, MMP2, MMP9, MOB3A, MOCS2, MON1A, MOSPD2, MPC1, MPP1, MPPED1, MPRIP, MRPL12, MRPL14, MRPL18, MRPL19, MRPL20, MRPL21, MRPL28, MRPL32, MRPL35, MRPL45, MRPS10, MRPS14, MRPS17, MRPS27, MRPS30, MRPS31, MRPS33, MRPS7, MRPS9, MRTO4, MSANTD1, MSL1, MSRA, MST1, MTCH2, MTERF3, MTF1, MTHFSD, MTMR10, MTMR14, MTMR7, MTNR1A, MTRR, MTSS1, MTX1, MTX2, MTX3, MVB12B, MYCN, MYDGF, MYL9, MYLIP, MYLK, MYLK3, MYO18A, MYO1B, MYO5A, MYO9A, MYOC, MYOD1, N4BP1, N4BP2, N4BP3, NAA30, NAA35, NAA40, NAA50, NAALAD2, NABP1, NACA, NAE1, NAF1, NAGLU, NAP1L4, NAPRT, NAT1, NAV1, NAV2, NAV3, NBEA, NBEAL2, NCAN, NCBP2, NCOA4, NCOR2, NCS1, NDE1, NDNF, NDP, NDUFA1, NDUFA12, NDUFA5, NDUFA6, NDUFAB1, NDUFAF1, NDUFB10, NDUFB5, NDUFB9, NDUFS4, NDUFS6, NDUFS8, NDUFV2, NECAB1, NECAB2, NEDD4L, NEFH, NEK8, NELFA, NELL1, NEMF, NENF, NET1, NEU4, NEURL1, NEUROD6, NF2, NFASC, NFATC3, NFE2L1, NFIC, NFIL3, NFKB2, NFYB, NGEF, NHERF2, NHLRC3, NHP2, NID1, NIM1K, NINJ2, NIPA2, NIPAL3, NKAIN3, NKAIN4, NKX2-2, NKX6-2, NMB, NME2, NME3, NOAZFP, NOB1, NOG, NOL12, NOL4, NOP16, NOP58, NOPCHAP1, NOX1, NPBWR2, NPDC1, NPM1, NPM3, NPY, NPY1R, NR1D2, NR4A1, NR4A3, NR5A1, NRBP1, NRIP1, NRIP3, NRP2, NRSN1, NRXN1, NSA2, NSF, NSMCE1, NSMCE2, NSMF, NSUN3, NT5C2, NT5C3A, NTAN1, NTMT1, NTN4, NTPCR, NTS, NTSR1, NUB1, NUDCD3, NUDT1, NUDT12, NUDT21, NUDT5, NUDT7, NUDT8, NUP133, NUP50, NUP62CL, NUP93, NUS1, NWD2, NXPE3, NXPH2, NYAP2, OAF, OAT, OAZ1, OCIAD1, OCRL, OGFRL1, OGT, OLFML2B, OPCML, OPHN1, OPRL1, ORMDL3, OSBP2, OSBPL11, OSBPL1A, OSBPL8, OSGIN1, OSTC, OTULIN, OTULINL, OXR1, OXSM, P3H3, P4HA2, PACRG, PACRGL, PACSIN1, PADI3, PAFAH1B1, PAFAH1B2, PAIP2, PAK1IP1, PAK4, PALB2, PALM, PAN2, PAN3, PANK2, PANX1, PAQR3, PAQR8, PARD6B, PARG, PARP8, PARP9, PARVG, PBLD, PCBP2, PCDH1, PCDH15, PCDH20, PCDH8, PCDH9, PCF11, PCGF6, PCID2, PCIF1, PCSK1, PCSK5, PDCD2, PDCD5, PDCD6, PDCL3, PDE4D, PDIA6, PDIK1L, PDK2, PDK3, PDLIM1, PDLIM4, PDLIM7, PDP1, PDP2, PDPK1, PDPR, PDRG1, PDZD11, PDZD7, PDZD8, PDZRN3, PEAK1, PEBP1, PENK, PEPD, PEX11A, PEX12, PEX2, PEX3, PEX6, PFDN1, PFDN4, PFKFB2, PFKFB3, PFKFB4, PFN2, PGAM5, PGAP2, PGD, PGM3, PHACTR2, PHAF1, PHF10, PHF13, PHF2, PHF5A, PHYHIP, PI4KB, PID1, PIGF, PIGH, PIGK, PIK3CA, PIK3R1, PIM3, PIN4, PINK1, PINLYP, PISD, PITHD1, PITPNB, PKM, PLA2G12A, PLA2G15, PLA2G3, PLA2R1, PLAA, PLCD4, PLD5, PLEKHA2, PLEKHB1, PLEKHB2, PLEKHD1, PLEKHF1, PLEKHG5, PLEKHH1, PLK2, PLP1, PLS1, PLXDC1, PLXDC2, PLXNB2, PLXNC1, PMM2, PMP2, PNO1, PNPLA2, PNPT1, PNRC2, POGZ, POLE4, POLG, POLL, POLR1C, POLR1E, POLR1F, POLR2D, POLR2L, POLRMT, POMP, POP4, POU1F1, POU2F1, PPA2, PPARGC1A, PPDPF, PPFIBP1, PPIA, PPIB, PPID, PPIF, PPIH, PPL, PPM1K, PPME1, PPP1CB, PPP1R14C, PPP1R16B, PPP1R3B, PPP1R7, PPP1R9A, PPP2CB, PPP2R2A, PPP2R3B, PPP2R5D, PPP3R1, PRDM10, PRDM11, PRDX1, PRDX3, PRDX4, PRELID1, PREP, PRICKLE2, PRKAR1B, PRKCH, PRKD3, PRKX, PRMT3, PRMT8, PROC, PROK2, PRPF39, PRPSAP1, PRR33, PRRX2, PRSS35, PRUNE1, PSD, PSMA2, PSMA6, PSMA7, PSMB1, PSMB2, PSMB6, PSMB7, PSMC3, PSMD12, PSMD3, PSMD5, PSMD7, PSME3IP1, PSMF1, PSMG3, PSMG4, PSPC1, PTAR1, PTBP1, PTCD2, PTER, PTGER4, PTGES, PTGES2, PTGFR, PTGR1, PTGS2, PTPA, PTPMT1, PTPN2, PTPN21, PTPN3, PTPN7, PTPRE, PTPRN, PTPRR, PTPRU, PTPRZ1, PTX3, PURG, PUS7, PUS7L, PXN, PXYLP1, PYGB, PYM1, QDPR, QRSL1, QSOX1, QTMAN, R3HDM4, RAB11A, RAB11B, RAB11FIP4, RAB14, RAB23, RAB28, RAB30, RAB33A, RAB3B, RAB3GAP1, RAB3GAP2, RAB43, RABL6, RAC1, RAD17, RAD18, RAD21L1, RAD23A, RAF1, RAI2, RALGAPB, RALGPS2, RALYL, RAMAC, RANBP2, RANBP9, RAP1B, RAP1GAP2, RAP1GDS1, RAP2C, RAPGEF1, RASD1, RASD2, RASGEF1B, RASGEF1C, RASGRF1, RASGRF2, RASGRP3, RASL11A, RASL11B, RASSF3, RASSF7, RAVER2, RBFOX2, RBM15, RBM17, RBM18, RBM38, RBM5, RBMS1, RBSN, RBX1, RCAN2, RCAN3, RCBTB2, RCN2, RCOR1, RDH14, RECQL5, REL, RELL2, REPS1, RERE, REXO4, RFC5, RFK, RFX2, RGMB, RGPD3, RGS12, RGS20, RGS4, RGS7BP, RGS9BP, RHBDD2, RHOA, RHOB, RIC8A, RIMBP2, RIMOC1, RIPK1, RLIG1, RLIM, RNF111, RNF144B, RNF157, RNF169, RNF214, RNF215, RNF26, RNF34, RNF38, RNPEPL1, ROGDI, ROMO1, RPF1, RPF2, RPH3A, RPL10A, RPL11, RPL12, RPL13, RPL14, RPL15, RPL17, RPL18A, RPL21, RPL22, RPL23, RPL23A, RPL24, RPL27, RPL27A, RPL29, RPL30, RPL31, RPL32, RPL34, RPL36, RPL37, RPL37A, RPL5, RPL7, RPL7A, RPL9, RPLP0, RPLP1, RPLP2, RPN2, RPP30, RPS11, RPS12, RPS13, RPS14, RPS15, RPS15A, RPS16, RPS17, RPS19BP1, RPS2, RPS20, RPS21, RPS24, RPS25, RPS26, RPS27A, RPS3A, RPS5, RPS6, RPS6KA1, RPS6KA3, RPS6KA6, RPS6KB2, RPS6KC1, RPS7, RPS8, RPSA, RPTOR, RPUSD1, RRAD, RRAGD, RRAS2, RRBP1, RSL1D1, RSL24D1, RSPO3, RSU1, RTKN2, RTN4RL1, RUFY3, RUVBL1, RXFP3, RXRA, RYR2, S100P, SAAL1, SACK1H, SAMD10, SAMTOR, SARM1, SARNP, SAT1, SATB2, SBNO1, SCAMP2, SCARF2, SCD, SCFD1, SCG5, SCN1A, SCN2B, SCNN1B, SCOC, SDCBP, SDCCAG8, SDF2, SDF2L1, SEC11A, SEC14L1, SEC63, SEL1L3, SELENOK, SELENON, SELENOS, SELENOT, SEMA3D, SEMA3E, SEMA3F, SEMA4A, SEMA4G, SEMA5B, SERINC1, SERINC5, SERPIND1, SERPINE2, SERTM1, SETD9, SF3B4, SFPQ, SFRP2, SFXN1, SFXN5, SGK1, SGPL1, SGPP2, SGSH, SGSM3, SGTA, SGTB, SH2B2, SH2D3C, SH2D5, SH3BP5, SH3D19, SH3GLB1, SH3KBP1, SH3TC2, SHC1, SHC4, SHISA2, SHISA3, SHISA4, SHISA9, SHMT1, SHMT2, SHQ1, SIK3, SIPA1L2, SIRT6, SLAIN1, SLC16A6, SLC17A5, SLC18B1, SLC1A3, SLC20A1, SLC20A2, SLC24A2, SLC25A1, SLC25A11, SLC25A17, SLC25A20, SLC25A33, SLC25A38, SLC25A4, SLC25A5, SLC27A4, SLC29A3, SLC2A1, SLC2A12, SLC30A1, SLC30A10, SLC30A4, SLC30A6, SLC30A7, SLC35A1, SLC35B1, SLC35D3, SLC35F3, SLC37A1, SLC37A2, SLC37A4, SLC38A2, SLC38A7, SLC39A14, SLC39A3, SLC41A2, SLC44A1, SLC44A2, SLC44A5, SLC45A1, SLC45A4, SLC49A3, SLC4A10, SLC5A6, SLC67A2, SLC6A17, SLC6A6, SLC6A9, SLC7A11, SLC7A4, SLC7A5, SLC7A6OS, SLC8A1, SLC8B1, SLC9A1, SLC9A5, SLC9A7, SLCO4A1, SLIRP, SLIT1, SLITRK2, SLITRK3, SLK, SMAD3, SMARCA2, SMARCAD1, SMARCB1, SMARCE1, SMC3, SMCO4, SMG6, SMIM5, SMNDC1, SMOX, SMPD2, SMPD4, SMS, SNAP47, SNAP91, SNCA, SNCAIP, SNN, SNRNP27, SNRNP48, SNRPD3, SNTA1, SNX1, SNX17, SNX2, SNX24, SNX27, SNX3, SNX6, SOCS5, SOD2, SON, SORBS1, SORBS3, SORCS1, SOSTDC1, SOX10, SOX11, SOX18, SOX9, SP1, SPARC, SPART, SPDEF, SPEG, SPIRE1, SPNS2, SPOCK2, SPOCK3, SPRYD3, SPSB3, SPSB4, SPTAN1, SPTLC1, SQLE, SRD5A1, SRD5A2, SRFBP1, SRGAP1, SRGAP3, SRP19, SRPRB, SRRM4, SRSF11, SSB, SSBP1, SSH1, SSU72, ST18, ST3GAL2, ST3GAL3, ST3GAL4, ST6GAL2, ST6GALNAC5, ST6GALNAC6, ST7L, ST8SIA2, ST8SIA3, ST8SIA4, ST8SIA5, STAC, STAM2, STARD10, STARD13, STARD3, STARD3NL, STARD4, STARD9, STAT6, STAU1, STEAP2, STIM2, STK11, STK16, STK24, STK32C, STMN2, STOML2, STRN, STRN3, STT3A, STX1A, STX6, STX7, STXBP5, STXBP5L, SUB1, SUCLA2, SUCLG1, SUCO, SUDS3, SUGP2, SUGT1, SULF1, SULT4A1, SUMF2, SUMO1, SUMO3, SUN2, SUPT4H1, SURF2, SUV39H2, SYAP1, SYCP1, SYNGR3, SYT11, SYT17, SYT2, SYT4, SYT7, SYTL4, SYTL5, TAB1, TAC1, TACC1, TACC2, TACC3, TAF12, TAF1C, TAF5L, TAF6L, TAFA2, TAFA5, TAGLN, TAL1, TALDO1, TAOK1, TAPT1, TARBP2, TAS1R3, TATDN3, TAX1BP3, TBC1D16, TBC1D20, TBC1D22B, TBCA, TBCCD1, TBCE, TBK1, TBPL1, TCEA1, TCEA3, TCERG1, TCERG1L, TCF20, TCTN1, TDG, TDP1, TDP2, TDRD5, TDRP, TECPR1, TEKT1, TENM1, TENM2, TENT5D, TEPSIN, TESK2, TET2, TEX10, TFAM, TFAP2D, TFAP4, TFDP1, TFPI, TGFBR2, THBS2, THBS4, THG1L, THOC7, THSD7A, THUMPD1, THUMPD2, THY1, THYN1, TIMM17A, TIMM44, TIMP2, TIMP3, TK2, TKFC, TLE6, TLL1, TLL2, TMA16, TMC6, TMCC2, TMED3, TMEFF2, TMEM106B, TMEM120A, TMEM120B, TMEM123, TMEM125, TMEM131, TMEM132C, TMEM18, TMEM184B, TMEM186, TMEM196, TMEM198, TMEM200A, TMEM200B, TMEM203, TMEM208, TMEM214, TMEM233, TMEM234, TMEM240, TMEM242, TMEM25, TMEM266, TMEM35B, TMEM37, TMEM38A, TMEM38B, TMEM50A, TMEM50B, TMEM63A, TMEM64, TMEM67, TMEM74, TMEM97, TMOD1, TMPRSS9, TMSB10, TMSB4X, TMTC3, TNC, TNFRSF19, TNFRSF1A, TNFSF15, TNIK, TNIP1, TNKS, TNNT3, TNRC18, TOB1, TOB2, TOE1, TOM1L2, TOP3A, TOP3B, TOR1A, TOR1AIP1, TOR1B, TOR4A, TOX3, TPBG, TPP1, TPPP, TPT1, TRAF1, TRAF3, TRAF3IP2, TRAF5, TRAK2, TRAPPC11, TRAPPC3L, TRDMT1, TRIB1, TRIB2, TRIL, TRIM2, TRIM3, TRIM63, TRIM9, TRIOBP, TRIP12, TRIP13, TRIQK, TRIT1, TRMT11, TRMT61B, TRPC4, TRPC7, TRPM3, TRPM6, TRPM7, TRPS1, TRUB1, TSC2, TSC22D3, TSEN15, TSG101, TSHZ2, TSHZ3, TSLIG2, TSPAN13, TSPAN14, TSPAN2, TSPAN9, TSTD2, TTBK2, TTC13, TTC27, TTC28, TTF1, TTLL1, TTLL12, TTLL7, TTYH2, TTYH3, TUBA4A, TUBG1, TUSC3, TVP23A, TWF1, TXN, TXNDC17, TXNL1, TYRO3, UAP1, UBAP1, UBE2B, UBE2D1, UBE2I, UBE2O, UBE2QL1, UBE2T, UBE2V2, UBP1, UBR2, UBXN2A, UBXN6, UBXN7, UCHL1, UCHL3, UCK2, UCKL1, UGDH, UGT8, UNC50, UNC5A, UQCR10, UQCRC1, UQCRC2, UQCRFS1, UQCRQ, URB2, USP1, USP14, USP19, USP34, USPL1, UTP11, UTP3, UTS2B, UTS2R, UVRAG, VAC14, VASH1, VAT1, VCL, VDAC2, VIM, VLDLR, VMA12, VOPP1, VPS13B, VPS16, VPS33B, VPS37A, VPS37C, VPS45, VPS50, VPS53, VPS8, VSTM2B, VSTM2L, VTI1B, WARS1, WASF1, WASF2, WBP2NL, WBP4, WDR12, WDR24, WDR36, WDR45B, WDR7, WDR90, WDR91, WEE1, WHAMM, WNT5A, WNT7B, WRN, WSCD2, WTIP, WWP1, WWP2, WWTR1, XBP1, XKR4, XPA, XPO1, XPO6, XPO7, XRN1, XXYLT1, YBX1, YIPF6, YWHAH, YWHAQ, ZBTB18, ZBTB38, ZBTB44, ZC3H11A, ZC3H3, ZC3H7B, ZCCHC14, ZCCHC24, ZCRB1, ZDHHC12, ZDHHC17, ZDHHC2, ZDHHC7, ZEB1, ZFAND2B, ZFC3H1, ZFTRAF1, ZFYVE1, ZFYVE16, ZFYVE27, ZHX2, ZMIZ1, ZMIZ2, ZNF277, ZNF362, ZNF365, ZNF385D, ZNF503, ZNF513, ZNF76, ZNF777, ZNF800, ZNF830, ZNHIT6, ZNRF2, ZRANB1, ZSWIM5, ZSWIM6, ZSWIM8, ZYG11B
Column: pbio.2006537.s011.xlsx-Fig_2C-Unnamed_0
Caption: gray bar represents a predicted TF binding site. Supporting data can be found in **S2 Data**  Underlying data for Fig 2C, 2D, 2E, 2F and 2G.(XLSX)  Click here for additional data file

Genes (1350): ABCC3, ABCG2, ABHD17C, ABLIM3, ACD, ACLY, ACO1, ACTN1, ACTR2, ADAM10, ADAM19, ADAM8, ADAM9, ADAMTS1, ADAMTS15, ADAMTS2, ADAMTS20, ADAMTS7, ADAMTS9, ADARB2, ADCY1, ADCYAP1, ADD2, ADD3, ADGRA2, ADORA1, ADPRS, ADRA2A, ADSS2, AGMO, AGPAT2, AHR, AIF1L, AKAP7, AKAP9, AKIRIN2, AKR1D1, ALDH18A1, ALDH1A2, ALG11, AMMECR1L, ANGPT2, ANGPTL2, ANGPTL4, ANGPTL7, ANK1, ANKRD34C, ANKRD50, ANKRD9, ANLN, ANOS1, ANXA11, AOAH, AP2B1, AP3M1, AP5Z1, APC, APLP2, ARC, ARFGAP3, ARFIP1, ARHGAP18, ARHGAP24, ARHGAP6, ARHGEF10, ARHGEF3, ARID5B, ARL13B, ARL4A, ARL5A, ARL6IP1, ARMC3, ARMH4, ARPC5, ARPP21, ARSK, ART1, ASB1, ASB2, ASPH, ASRGL1, ASTN1, ATAD5, ATF3, ATG9A, ATIC, ATOSB, ATP13A3, ATP2B1, ATP6V0A2, ATP8A2, AURKA, AUTS2, AZI2, B3GALNT2, B3GALT1, B3GALT2, B3GNT7, B4GALT5, B9D1, BAALC, BAG5, BARX2, BBS2, BCAP29, BCL7A, BHLHE41, BICRA, BKGD, BLMH, BLTP3B, BMP4, BMP7, BNIP3, BNIP3L, BPHL, BRD1, BRINP1, BRINP2, BRINP3, BSDC1, BSN, BTBD3, BTBD6, BTBD8, BTG1, BUD23, C11orf87, C1QL2, C1QL3, C1QTNF4, C1S, C3orf18, C6orf89, C7, CA2, CAB39L, CABLES1, CABP1, CACNA1D, CACNB4, CACNG3, CADPS2, CALB1, CALD1, CALHM5, CAMK1, CAMK1D, CAMKK1, CAMKV, CAMSAP1, CAMTA1, CAPRIN2, CASP3, CBLB, CC2D1B, CCDC146, CCDC191, CCDC28B, CCDC50, CCDC80, CCDC88A, CCDC92, CCDC93, CCKBR, CCN1, CCNE1, CCNK, CCT2, CCT4, CCT5, CD44, CD59, CD74, CD80, CD81, CD9, CDC16, CDC42, CDC42SE2, CDH10, CDH18, CDH19, CDH6, CDH7, CDH8, CDHR1, CDIN1, CDIP1, CDK14, CDK6, CDKN1B, CDKN2C, CELF5, CENPV, CENPW, CEP170B, CEP41, CEP43, CEP63, CFAP410, CFD, CGN, CHD6, CHEK1, CHIC2, CHORDC1, CHPT1, CHRDL2, CHRM4, CHST15, CHST8, CHSY3, CIAO2B, CIAO3, CIITA, CIRBP, CIT, CKB, CLCN2, CLCN5, CLDND1, CLIC6, CLN6, CLSTN2, CMYA5, CNGA2, CNKSR2, CNN3, CNNM1, CNRIP1, COG4, COG6, COL1A2, COL24A1, COL3A1, COL4A1, COL4A5, COL5A1, COL5A2, COL6A3, COMTD1, COQ4, COQ7, CORO2A, CORO6, COTL1, CPEB3, CPLX1, CPN1, CPNE2, CPNE3, CPNE4, CPT1A, CRACD, CREBBP, CREG1, CREM, CRHR1, CRHR2, CRIM1, CRIP2, CRISPLD1, CROT, CRTAP, CRYBG3, CRYM, CST7, CTH, CTNNAL1, CTNNBIP1, CTTNBP2, CTXN1, CUL4A, CXCR4, CYFIP2, CYP51A1, CYP7B1, CYRIA, CYTH3, D2HGDH, DAAM2, DAB1, DACT2, DAPK2, DAPK3, DARS1, DBNL, DCAF7, DCHS2, DCLK3, DCLRE1A, DCN, DCP1A, DCP2, DCTD, DCX, DDHD1, DDIT4, DDX25, DELE1, DENND2D, DHRS11, DHX40, DICER1, DIRAS2, DISP2, DISP3, DLC1, DLG2, DLG3, DLGAP1, DLGAP2, DLK1, DLK2, DMXL1, DNAJA4, DNAJB14, DNAJB5, DNAJC28, DNM1, DOCK11, DOCK9, DOK4, DOK5, DPF3, DPYSL3, DR1, DRC10, DRD3, DRD5, DTD1, DTX3L, DUS1L, DUSP1, DUSP10, DUSP26, DUSP5, DUSP6, DUSP7, DYNC1LI1, ECE1, ECI2, EDARADD, EDEM3, EDNRA, EDNRB, EFCAB10, EFEMP1, EFR3A, EIF2D, EIF3M, EIF4E, EIF4G2, ELF1, ELL, ELMOD1, EML4, ENGASE, ENO2, ENOX1, ENPP2, ENPP4, ENTPD3, EPDR1, EPHA5, EPHA7, EPHA8, EPHB1, EPHB3, EPSTI1, ERC1, ERI2, ERICH1, ESR1, EVL, EXOC3, EXOSC5, EXT1, EXTL2, EXTL3, F2RL2, FAAP24, FABP5, FAM107A, FAM117B, FAM13A, FAM151B, FAM217B, FAM221A, FAM222A, FAM241A, FAN1, FARSA, FAT3, FBN2, FBXO15, FBXO2, FBXO21, FBXO32, FBXO7, FDPS, FDXR, FGF1, FGF16, FGF20, FGF6, FGFR2, FGL2, FH, FHOD3, FILIP1L, FKBP5, FLT1, FMO5, FN3K, FNBP1, FNDC1, FNDC3A, FNDC3B, FNDC4, FNIP1, FNIP2, FOS, FOSL2, FOXF1, FOXO3, FRMD4A, FRY, FSCN1, FSTL5, FUCA2, FUT8, FXN, FXR1, FYCO1, FYN, FZD1, FZD10, FZD8, GABRA1, GABRA3, GABRA5, GABRB3, GABRG3, GALNT14, GALNT15, GALNT2, GAP43, GARNL3, GCAT, GCHFR, GDA, GDNF, GDPD2, GDPD5, GET1, GFRA1, GGCT, GINS4, GIPC2, GJE1, GLB1, GLDN, GLOD4, GLRA3, GLT8D1, GMDS, GNAI3, GNAQ, GOLT1B, GORASP2, GPATCH11, GPC6, GPD1, GPHN, GPIHBP1, GPR137B, GPR158, GPR26, GPR3, GPR6, GPR61, GPR63, GPR78, GPRC5B, GPSM2, GPT2, GPX1, GRAMD1C, GRIA2, GRID1, GRM3, GRM8, GRPEL2, GSDME, GSG1L, GSS, GTF2E2, GTF2H3, GTF3C2, GUCY1A1, GULP1, H1-0, HACD2, HAPLN4, HAPSTR1, HBP1, HCN1, HCN4, HDAC9, HEATR1, HECA, HECTD2, HECW2, HEMK1, HEMK2, HERPUD1, HES6, HHATL, HIPK3, HIVEP3, HMGN1, HMMR, HMOX1, HNMT, HNRNPD, HNRNPU, HOMER1, HOOK3, HPF1, HPS1, HPSE2, HRAS, HRH3, HS3ST1, HS3ST5, HS6ST1, HSP90AA1, HSPA14, HSPA2, HSPA8, HSPH1, HTR2A, HTR7, HVCN1, ID3, IDNK, IFI27, IFRD1, IFT56, IFT81, IGF1, IGFBP1, IGSF11, IL1RAPL2, ILK, IMMP2L, ING1, INPP4B, INSIG2, INSYN2B, IQCB1, IQGAP2, IQSEC1, IQSEC3, IREB2, IRF8, IRS2, ISOC1, ITGA4, ITIH5, ITM2C, JADE1, JPH1, JPT1, JUN, KANSL1, KAT7, KATNB1, KAZALD1, KCNA1, KCNA4, KCNC1, KCNIP1, KCNIP2, KCNJ2, KCNJ3, KCNJ6, KCNK10, KCNK12, KCNN2, KCNT2, KCTD1, KCTD20, KCTD7, KDM1A, KDM1B, KDR, KDSR, KHDRBS3, KIAA0513, KIAA1549, KIAA1958, KIF1A, KIF21B, KIF26A, KIF26B, KIFAP3, KITLG, KLF2, KLF4, KLHL1, KLHL29, KLHL32, KMT2A, KSR1, LAMA4, LAMP5, LAPTM5, LARP1, LARP6, LARP7, LBH, LBR, LCAT, LCLAT1, LDAH, LDHA, LDLRAD4, LGR4, LGR5, LHFPL3, LHFPL6, LHX9, LIN9, LINGO1, LINGO2, LMLN, LMNB2, LMO7, LPAR1, LPIN1, LPL, LRATD1, LRCH3, LRR1, LRRC34, LRRC38, LRRC3C, LRRC8B, LRRK1, LRRN3, LRRN4, LRRTM3, LSM11, LSP1, LTBP1, LTO1, LYN, MAFB, MAGI3, MALT1, MAMLD1, MAN2B2, MAP1S, MAP2, MAP3K1, MAP4K5, MAP7, MAPK1, MAPK12, MAPK6, MAPK8IP2, MAPK8IP3, MAPK9, MAPKAPK3, MAST4, MAT2B, MBOAT2, MBP, MBTPS2, MC1R, MC5R, MCF2, MCF2L2, MCPH1, MCUB, MDH1B, MDM4, MDN1, MED1, MEGF11, MEMO1, MESD, METTL22, MFAP1, MFSD2A, MFSD6, MIB2, MICAL3, MICOS10, MICU3, MIEF1, MIGA2, MIMS2, MINPP1, MKNK2, MLC1, MMD2, MMP11, MMP15, MMP17, MMP2, MMRN2, MOGAT1, MPP1, MRM1, MRPL14, MRPL22, MRPL35, MRPS6, MS4A15, MSANTD1, MSANTD3, MSL3, MSRB3, MT4, MTA3, MTERF3, MTFR1L, MTG2, MTHFD2, MTNR1B, MTURN, MTUS1, MVB12B, MXRA7, MYBPC3, MYCBP2, MYO16, MYO18A, MYRIP, NAA15, NANS, NAPB, NAV1, NAV2, NAV3, NBR1, NCBP2, NCEH1, NCF4, NCOR2, NDFIP1, NDRG1, NECAB1, NECAB2, NEFM, NEGR1, NEK7, NELL2, NEU4, NEUROD6, NFATC1, NFATC3, NFIL3, NFU1, NFYA, NFYB, NFYC, NHERF1, NHLRC3, NID1, NKD1, NKX2-1, NKX6-1, NKX6-2, NOG, NOL10, NOTUM, NPBWR2, NPFFR1, NPHP3, NPLOC4, NPM3, NPY1R, NPY2R, NR0B1, NR4A1, NR4A3, NRG3, NRIP3, NRP1, NRP2, NSD3, NSF, NSMF, NT5DC1, NT5DC2, NTN1, NTN4, NTNG1, NTNG2, NTS, NUAK1, NUDT7, NUP50, NUP54, NUP62CL, NUP98, NWD2, NXPE3, NXPH2, NXT2, OGT, OPRL1, OPTN, OSTM1, OTUD3, OTULINL, OXR1, OXSR1, P2RX6, P2RY12, P4HA2, P4HTM, PACSIN1, PACSIN2, PAK1, PALLD, PANK3, PAOX, PARP1, PARP8, PARVG, PAX6, PAXIP1, PBLD, PBX1, PCDH15, PCF11, PCGF3, PCMTD1, PCSK2, PCYT1A, PDE4B, PDE4DIP, PDGFA, PDGFB, PDHX, PDIA6, PDK3, PDLIM5, PDP2, PDZRN3, PDZRN4, PEBP1, PEMT, PENK, PEPD, PEX13, PEX6, PFKFB3, PGAM5, PGAP6, PHAF1, PHF10, PHF21B, PHF6, PHYHIPL, PIGF, PIGG, PINK1, PIP5K1C, PITPNM3, PKP4, PLA2G3, PLA2G4A, PLCB4, PLCD4, PLCL1, PLCL2, PLCXD3, PLD1, PLD5, PLEKHA5, PLEKHB1, PLEKHB2, PLIN2, PLK3, PLPBP, PLS1, PLS3, PLTP, PLXNA2, PLXNB2, PLXND1, PMM2, PMP2, POFUT1, POLD3, POLR2C, POLR3E, POPDC3, PPARGC1A, PPDPF, PPEF1, PPFIA2, PPFIBP1, PPIP5K2, PPP1R14C, PPP1R15B, PPP1R16B, PPP1R2, PPP2R2B, PPP2R3B, PPP4R3A, PPT1, PRELID3A, PRICKLE1, PRKAR1B, PRKAR2B, PRKCI, PRKCZ, PRKX, PRMT3, PROK2, PRR5, PRR5L, PRSS12, PRSS35, PRTFDC1, PRUNE1, PSMC3IP, PSTPIP1, PTCD2, PTCHD1, PTER, PTGS2, PTN, PTPA, PTPDC1, PTPN3, PTPN7, PTPRO, PTPRR, PTPRU, PTX3, PXDN, PXYLP1, PYROXD1, QDPR, QSOX1, QTRT2, R3HCC1, R3HDM1, RAB11FIP2, RAB11FIP3, RAB12, RAB14, RAB27A, RAB33B, RAB9B, RABL6, RAD18, RAD21L1, RALA, RALB, RAMP3, RANBP10, RAP1B, RAP1GAP2, RAP1GDS1, RAP2A, RAPGEF2, RAPGEF5, RASA3, RASD1, RASD2, RASGEF1B, RASGRF1, RASGRP1, RASGRP3, RASL10B, RASL11A, RASSF7, RASSF9, RBBP6, RBM22, RBM38, RBM5, RBMS1, RCAN3, REEP1, RFC5, RFK, RGS4, RGS8, RGS9BP, RHOA, RHOB, RHOBTB2, RIC8A, RIGI, RIMOC1, RIMS2, RIPK1, RIT2, RMND5A, RND3, RNF111, RNF14, RNF144A, RNF185, RNF38, RNFT1, RPS2, RPS6KA3, RPS6KC1, RPS6KL1, RPUSD1, RSAD1, RTKN2, RYR2, S100P, S1PR1, SAMD11, SAP30L, SATB2, SBK1, SCAMP3, SCARB2, SCFD1, SCPEP1, SDF2L1, SEC11C, SEC14L1, SEMA5A, SEMA6D, SERINC5, SERPINB1, SERPINB5, SERPIND1, SERPINE2, SF3A1, SF3B4, SFT2D2, SGCE, SGK1, SGPL1, SH2B2, SH2D5, SH3BGRL2, SH3BP4, SH3TC2, SHC3, SHC4, SHH, SHISA3, SHISA4, SHROOM2, SHTN1, SIPA1L2, SLC12A4, SLC16A1, SLC16A14, SLC1A3, SLC20A1, SLC24A2, SLC24A3, SLC25A13, SLC25A29, SLC25A34, SLC25A4, SLC29A3, SLC2A1, SLC2A5, SLC30A6, SLC35E3, SLC35F1, SLC35F4, SLC37A4, SLC39A6, SLC39A8, SLC41A2, SLC41A3, SLC44A5, SLC46A1, SLC49A3, SLC67A2, SLC6A7, SLC7A5, SLC9A5, SLC9A6, SLIT3, SLITRK3, SLITRK4, SMAP1, SMARCA5, SMC5, SMNDC1, SMOX, SMPD1, SMPD3, SMURF1, SNAP47, SNCB, SNTG1, SNX18, SNX4, SNX5, SOD3, SORCS1, SOX18, SPARC, SPAST, SPATA7, SPDEF, SPOCK2, SQLE, SREK1, SRGAP1, SRM, SSTR1, SSTR3, SSU72, ST14, ST18, ST3GAL6, ST6GAL2, ST6GALNAC5, ST7, STC2, STIM2, STK16, STK38L, STK39, STMN2, STMN4, STRIP2, STRN, STRN3, STUM, STX19, STX1A, STX7, STXBP5, SUB1, SULF1, SUN2, SUSD4, SYNDIG1, SYT2, SYT4, SYT6, SYT7, SYT9, SYTL2, TACC3, TADA3, TAF15, TAF5L, TAFA1, TAFA3, TAFA5, TAGLN, TAGLN3, TARS3, TAS1R3, TBC1D13, TBC1D30, TBCCD1, TBK1, TCEA1, TCEANC2, TDG, TENM1, TENT5D, TET2, TET3, TGFB3, TGFBR1, TGIF1, THBS2, THNSL2, THOC7, THRAP3, THSD7A, THUMPD1, THUMPD2, TKFC, TLE2, TMCC2, TMCC3, TMCO4, TMED3, TMEFF2, TMEM117, TMEM120B, TMEM121, TMEM125, TMEM131, TMEM132D, TMEM144, TMEM163, TMEM169, TMEM196, TMEM233, TMEM234, TMEM260, TMEM37, TMEM38B, TMEM39A, TMEM41A, TMEM50B, TMEM63A, TMEM71, TMEM94, TMTC1, TMTC2, TNFSF10, TOE1, TOP3B, TOR1AIP1, TPBG, TPM1, TPM3, TPP1, TPPP, TPPP3, TRAF5, TRAIP, TRAPPC3L, TRARG1, TREM2, TRH, TRIB1, TRIB2, TRIL, TRIM2, TRIM36, TRIM47, TRIM59, TRIO, TRIP13, TRMT11, TRMT9B, TRPC3, TRPM7, TSC22D2, TSPAN12, TSPAN13, TSPAN2, TSPAN4, TSTD2, TTC28, TTC39B, TTC9, TTL, TTLL11, TTLL4, TTLL7, TTPA, TTYH3, TUBB6, UBE2D2, UBN2, UBR3, UBXN2A, UCHL3, UNC119, UNC5A, UNC5C, USP35, USP48, USPL1, VAC14, VASH2, VAT1, VAT1L, VAV3, VCL, VCP, VDAC2, VIPR1, VOPP1, VPS26C, VPS39, VRK3, VSIR, VSNL1, VSTM2B, VSTM2L, VTN, VWC2, VWF, WARS1, WASF3, WASHC4, WASL, WBP4, WDCP, WDR25, WDR3, WDR36, WDR45B, WDR7, WIPF3, WIPI2, WLS, WNK2, WNT5B, WNT7B, WTIP, XKR4, XYLT1, YAE1, YBX1, YDJC, YIPF6, YRDC, ZBTB1, ZBTB18, ZBTB38, ZBTB44, ZBTB49, ZC3H12B, ZCCHC14, ZCCHC9, ZCRB1, ZDHHC23, ZDHHC7, ZFAND5, ZFAT, ZFP36L1, ZFPM2, ZFYVE19, ZHX1, ZMIZ1, ZNF148, ZNF346, ZNF365, ZNF385B, ZNF385C, ZNF488, ZNF513, ZNF516, ZNF804A, ZNF827
Column: pbio.2006537.s011.xlsx-Fig_2D-Unnamed_0; pbio.2006537.s012.xlsx-Fig_3A-Unnamed_1
Caption: gray bar represents a predicted TF binding site. Supporting data can be found in **S2 Data**  Underlying data for Fig 2C, 2D, 2E, 2F and 2G.(XLSX)  Click here for additional data file

Paper: PMC6152990 (part 1 of 2)
